Source: Rummagene, which extracts columns of genes from supplementary tables. Genes are given as human symbols even where the study used another organism, and not in the table's order.

Genes (1752): AADACL3, AARD, ABCA12, ABCB4, ABCB5, ABCC3, ABCG2, ABHD16B, ABLIM1, ABLIM3, ACACA, ACADL, ACKR3, ACMSD, ACOT4, ACOT7, ACOXL, ACP5, ACRBP, ACTA1, ACTB, ACTR6, ACVR1C, ACVRL1, ADAM18, ADAMTS12, ADAMTS7, ADAMTSL2, ADAMTSL5, ADAR, ADCY3, ADCY7, ADCYAP1, ADGRA1, ADGRB2, ADGRD2, ADGRG1, ADGRL4, ADH1A, ADH1B, ADPRH, AFAP1L1, AFF3, AGAP2, AGMAT, AGR2, AKAP13, AKR7L, AKT2, ALDH1L2, ALDOC, ALK, ALLC, ALOX15B, AMN, AMZ1, ANGEL1, ANKDD1A, ANKFN1, ANKLE1, ANKRD1, ANKRD10, ANKRD2, ANKRD39, ANKRD53, ANKRD6, ANKRD9, ANP32D, ANPEP, ANXA11, APBB1IP, APBB2, APH1A, APMAP, APOBEC3D, APOM, AQP11, ARHGAP24, ARHGAP27, ARHGAP45, ARHGEF25, ARHGEF4, ARL11, ARL14, ARL4C, ARL9, ARMC5, ARNT2, ARPC1B, ARPP21, ARRB1, ARRDC2, ARSG, ART5, ASAP2, ASCC2, ASPHD1, ASRGL1, ATF7IP, ATG101, ATG16L1, ATP1A2, ATP2A1, ATP2C1, ATP6V1B1, ATP6V1C1, ATP6V1G1, ATP8B2, ATP8B4, ATPAF1, AVIL, AXDND1, AXIN1, AZIN2, B3GALT4, B4GALNT2, B4GALT1, B4GALT3, B4GALT4, BANF2, BARX1, BATF2, BBS2, BCAN, BCAP29, BCAR3, BCHE, BCL2L10, BCL7A, BCL9L, BEAN1, BEND4, BHMT, BID, BLMH, BMP2, BRPF1, BTG3, BTNL8, C10orf67, C11orf16, C12orf57, C16orf54, C18orf54, C1QL3, C1QTNF1, C1orf116, C22orf15, C22orf42, C2CD4B, C2orf78, C3orf52, C5AR2, C8orf34, C8orf58, C9orf152, CA13, CA14, CA3, CA7, CABP1, CABS1, CACNA2D2, CACNB1, CACNB2, CACNG3, CACNG4, CALB1, CALCA, CALHM2, CALR, CAMKV, CAPN5, CARHSP1, CARMIL2, CARNS1, CASP8, CASR, CATSPER4, CATSPERT, CAV2, CAVIN3, CBARP, CBL, CBLC, CBLN2, CBLN4, CCDC102A, CCDC117, CCDC136, CCDC141, CCDC149, CCDC152, CCDC166, CCDC177, CCDC185, CCDC198, CCDC60, CCDC68, CCDC85B, CCK, CCL16, CCL28, CCNA1, CCND1, CCNF, CCNI2, CCR9, CD164L2, CD1A, CD1C, CD1E, CD226, CD2BP2, CD300LB, CD300LG, CD38, CD48, CD58, CD59, CD9, CDA, CDC25C, CDC42EP1, CDC42EP5, CDC73, CDCA7, CDCP2, CDH13, CDH17, CDH22, CDH23, CDH3, CDH4, CDH8, CDHR2, CDK10, CDK2AP1, CDK5R1, CDK5RAP3, CDKN1A, CDKN1C, CDT1, CDYL, CEL, CELF1, CELF2, CELF6, CENPC, CEP131, CEP170B, CEP85, CEP85L, CERCAM, CERS1, CERS2, CES1, CFAP107, CFAP45, CFAP73, CFAP77, CFAP96, CFD, CFH, CFLAR, CGN, CH25H, CHAF1B, CHCT1, CHD5, CHN1, CHN2, CHRDL2, CHRNB1, CHRNB4, CHRNG, CHST1, CHST14, CHST8, CIITA, CIMIP2B, CITED4, CIZ1, CKAP4, CKM, CLDN4, CLDN6, CLDN8, CLEC11A, CLIC3, CLK2, CLK3, CLRN3, CLSTN1, CLTCL1, CLU, CLVS2, CMC1, CMTM2, CMTM3, CMTM8, CMTR2, CNFN, CNGA1, CNGA3, CNGB3, CNIH4, CNKSR1, CNNM1, CNOT6, CNTN2, COCH, COG2, COG3, COL25A1, COL26A1, COL5A2, COL7A1, COL9A2, COL9A3, COMMD10, COMMD7, COQ10B, CPA1, CPD, CPE, CPEB1, CPLX3, CPNE2, CPNE5, CPS1, CRCT1, CREBZF, CRIP1, CRK, CRLF3, CRTAM, CRTC3, CRYBA1, CRYGA, CRYGD, CSMD3, CSNK1D, CSPG5, CSRP3, CST6, CST7, CSTA, CTAGE1, CTBP2, CTDSP1, CTNNA2, CTNNB1, CTSG, CUEDC2, CUL1, CXADR, CXCL12, CXCL8, CYB5A, CYB5R1, CYB5R3, CYBA, CYBRD1, CYLD, CYP11A1, CYP1A1, CYP27A1, CYP2C19, CYP2F1, CYP2S1, CYP4A22, CYP4B1, CYP4F11, CYP4F22, CYP4F8, CYTIP, CYYR1, D2HGDH, DAB2, DAPK1, DAPL1, DBX1, DBX2, DCAKD, DCBLD1, DCT, DCUN1D1, DDAH2, DDC, DDOST, DECR2, DEFA5, DEFA6, DEFB116, DEFB121, DEFB123, DENND6A, DESI2, DHRS3, DHRS9, DIP2C, DISP2, DLEC1, DLG2, DLGAP2, DMKN, DMPK, DMRT3, DNAH10, DNAJC2, DNAJC5, DNMT3B, DNPEP, DOC2A, DOC2B, DOK3, DOK7, DOP1B, DPEP3, DPPA4, DRAM1, DRD2, DRD3, DSC1, DSCAML1, DSG1, DSG3, DSP, DST, DTNA, DUS1L, DUSP1, DUSP5, DUSP7, DYSF, EBF4, EBPL, ECE1, ECHDC3, ECT2, EDARADD, EEF1A2, EFCAB3, EFCAB9, EFNA1, EFNA2, EFR3A, EGFLAM, EGLN2, EGR2, EHF, EIF3G, EIF4E3, EIF4EBP1, EIF4G1, EIF5A2, ELANE, ELAVL3, ELF5, ELFN2, ELOF1, ELOVL3, EML1, EML2, EMP3, EMX1, ENG, ENPP7, ENTPD4, ENTPD8, EPB41L2, EPGN, EPHX2, ERBB3, EREG, ERG, ERICH6B, ERMN, ERN1, ESM1, ESRP2, ETV2, EVA1B, EVC2, EVI5L, EXOC3L1, EXOC6B, EXOC8, EZR, F2RL3, FABP7, FADS3, FAM107A, FAM110A, FAM110B, FAM120B, FAM135B, FAM13A, FAM149A, FAM170A, FAM184B, FAM187B, FAM222B, FAM228A, FAM43B, FAM76A, FAM78A, FAM8A1, FAP, FASN, FAT3, FBL, FBLIM1, FBLN2, FBLN7, FBRSL1, FBXL4, FBXO17, FBXO41, FBXW9, FCGRT, FCHSD1, FDPS, FER, FES, FEZ2, FGF1, FGF11, FGF20, FGF22, FGF23, FGF8, FGFBP1, FGFR3, FGL1, FHIP2A, FJX1, FKBP4, FKBP5, FKTN, FLOT1, FMOD, FNDC10, FNDC5, FNDC7, FOXF2, FOXJ1, FOXL1, FOXO1, FOXP1, FOXR1, FPGS, FPR2, FREM2, FRG2C, FRMD1, FSCN1, FSCN2, FSD1, FSTL1, FTMT, FZD1, FZD9, G3BP1, GABRA1, GABRA5, GABRB3, GALE, GALNT14, GALNT16, GALNT6, GAMT, GAREM2, GASK1A, GAST, GATAD2A, GBGT1, GDAP1L1, GDF5, GET1, GET4, GFER, GFI1, GHR, GIMAP5, GJB2, GJB3, GJB6, GJC3, GLI3, GLIS3, GLT6D1, GLT8D2, GLTP, GLTPD2, GMNC, GNG11, GNG12, GNG13, GNG7, GNRH1, GNS, GON4L, GPATCH2L, GPATCH4, GPC1, GPHA2, GPIHBP1, GPR142, GPR153, GPR157, GPR161, GPR180, GPRC6A, GPSM2, GRAMD2A, GRAMD2B, GRB7, GRID1, GRIK3, GRIK4, GRM4, GRM7, GSDME, GSN, GSTA1, GSTCD, GSTM1, GSTM5, GTF2E2, GUCY2D, GZMB, GZMH, H1-1, H1-2, H2AJ, H2BC11, H2BC26, H4C16, H4C2, HAPLN2, HAPLN4, HBA1, HBQ1, HCN2, HCN3, HCN4, HCRTR1, HDAC7, HECA, HECW1, HENMT1, HFE, HHIPL1, HIC1, HIGD1A, HIPK3, HK2, HLA-DOA, HLA-F, HMGCL, HNRNPH1, HOPX, HPCAL4, HPGD, HPGDS, HPS4, HRC, HS3ST6, HSBP1, HSP90AA1, HSPA2, HSPB7, HTR2A, HTR3B, HUNK, HYAL2, ID3, ID4, IER3, IER5L, IFIH1, IFNA14, IFNA16, IFNGR2, IGDCC3, IGF2BP2, IGFBP1, IGFBP4, IGSF9, IHH, IL11RA, IL12RB2, IL17C, IL17D, IL17RA, IL17RE, IL1R1, IL23A, IL27, IL38, IL5RA, IL6R, IL9, IMPA1, INPP5B, IRF8, ISL2, ISM2, ISX, ISYNA1, ITGA6, ITGA7, ITGAD, ITGB1, ITGBL1, ITIH1, ITIH3, ITM2C, ITPRID1, ITPRIPL1, IZUMO1, JOSD1, JPH3, KAT7, KATNAL2, KCNA3, KCNA6, KCNAB3, KCNB2, KCNC4, KCNG2, KCNIP1, KCNIP2, KCNJ15, KCNJ9, KCNK10, KCNK2, KCNK4, KCNN1, KCNS3, KCNT1, KDM2A, KDM2B, KDM5B, KEAP1, KIAA1549, KIAA1958, KIF17, KIF5A, KIFC3, KIR2DL4, KIRREL2, KIT, KL, KLC3, KLF11, KLF16, KLF7, KLHL26, KLHL31, KLHL40, KLHL41, KLRC1, KPRP, KRABD3, KRT2, KRT25, KRT33A, KRT39, KRTAP29-1, KRTAP4-1, KRTAP9-1, LAD1, LAIR2, LARGE2, LASP1, LAYN, LCE1A, LCE1D, LCE2A, LCE2B, LCE3E, LCE5A, LCLAT1, LDAH, LDB2, LDHC, LEFTY2, LEP, LFNG, LGALS8, LGALSL, LGR6, LHFPL4, LHX3, LIM2, LIMD1, LIMD2, LIMS2, LIN28A, LIN28B, LIN54, LINGO3, LITAF, LMNA, LMOD3, LNX1, LOC728743, LOXHD1, LPIN3, LPXN, LRFN3, LRIT3, LRP1B, LRP4, LRP8, LRRC10B, LRRC14B, LRRC23, LRRC26, LRRC4C, LRRC8E, LRRFIP1, LTBR, LTK, LUZP1, LVRN, LY6G5C, LYPD3, LYPD5, LYSMD3, LZTS2, MACF1, MACROH2A1, MAFG, MAGEL2, MAJIN, MALL, MAP2K2, MAP3K3, MAP3K7CL, MAPK10, MAPK8, MAPK8IP2, MARCKSL1, MARCO, MARVELD1, MAS1L, MAT2B, MATK, MC1R, MCAM, MCC, MDP1, MEGF11, MEGF6, MEIOSIN, MESP2, METAP1D, MFAP4, MFSD1, MFSD6L, MGAT3, MGMT, MGP, MGST1, MICALL2, MICB, MINAR1, MIP, MIS18BP1, MIXL1, MLLT1, MLNR, MLX, MMP28, MNDA, MOGAT1, MPG, MPHOSPH6, MPP3, MROH6, MRPL19, MRPL3, MRPL33, MRPS10, MRPS21, MRPS28, MS4A7, MS4A8, MSH2, MSLN, MSRA, MSRB2, MST1R, MTARC2, MTHFD2L, MTMR11, MTOR, MTSS1, MTUS1, MTUS2, MUC16, MUC21, MUC7, MX1, MXRA8, MYBPHL, MYCBPAP, MYF5, MYH1, MYH13, MYH4, MYL12A, MYO15B, MYO16, MYO1C, MYO1D, MYO1H, MYO7A, MYOD1, MYRF, MYT1L, N4BP2L2, N4BP3, NADK, NAGA, NAP1L4, NAPRT, NCKAP5, NCS1, NDRG2, NDUFS5, NECAB3, NEFH, NEIL1, NEIL3, NEK6, NET1, NEU4, NEUROD1, NEUROG1, NFATC2, NGFR, NHEJ1, NHERF2, NHSL1, NIBAN2, NINJ2, NKAPL, NKG7, NLRC5, NLRP2, NLRP5, NLRP6, NLRP9, NMNAT3, NOS1, NOTO, NOXO1, NPBWR2, NPFFR1, NPFFR2, NPLOC4, NPM2, NPR1, NPS, NPTXR, NPW, NR1H3, NR5A2, NRCAM, NRDE2, NRGN, NSD1, NSG1, NT5DC2, NTM, NTMT1, NTN3, NTNG2, NTSR2, NUP58, NUPR2, NUS1, OAF, OAS2, OASL, OBI1, OC90, OCA2, ODAD2, OIT3, OLFML2B, OPLAH, OR10A6, OR10G9, OR10H3, OR10H4, OR10J5, OR10T2, OR10W1, OR10Z1, OR11A1, OR12D2, OR14J1, OR1A1, OR1A2, OR1B1, OR1D2, OR1J2, OR1L3, OR1L4, OR1L6, OR1N1, OR1N2, OR1S1, OR1S2, OR2AG1, OR2B3, OR2B6, OR2C1, OR2D2, OR2G2, OR2G6, OR2K2, OR2L13, OR2M5, OR2T1, OR2T10, OR2T33, OR2V2, OR2W1, OR3A3, OR4A16, OR4C15, OR4C3, OR4F15, OR4N4, OR4P4, OR4S1, OR4S2, OR51B2, OR51I2, OR52B4, OR52D1, OR5AC2, OR5D18, OR5F1, OR5H1, OR5H15, OR5H2, OR5H6, OR5J2, OR5K1, OR5K2, OR5L2, OR5M11, OR5M9, OR5V1, OR6C3, OR6C65, OR6C68, OR6K6, OR6N1, OR6N2, OR7G2, OR8J1, OR8K1, OR9G4, OR9K2, OR9Q2, OSBP2, OSBPL1A, OSBPL3, OSTN, OTOA, OTOL1, OTUB2, OTULINL, OTX2, OXR1, P2RX7, P2RY2, P2RY6, P4HA2, PABPC1L, PACS2, PACSIN2, PACSIN3, PALM3, PANK4, PANX2, PAPLN, PAPSS2, PAQR5, PAQR7, PARP15, PARVA, PARVB, PARVG, PATL1, PAX4, PCDH1, PCDH20, PCDHA1, PCDHB11, PCDHB2, PCDHB4, PCDHB5, PCDHB6, PCGF6, PCK1, PDCD1LG2, PDE1C, PDE2A, PDE4A, PDE4C, PDE6C, PDE9A, PDGFB, PDGFRB, PDLIM2, PDLIM4, PDPN, PDXK, PDYN, PDZRN4, PEAK3, PEAR1, PELI3, PFKFB3, PFKP, PGAM2, PGF, PGK2, PGLYRP1, PGLYRP2, PGM1, PHETA2, PHF19, PHGDH, PHLDA3, PHLDB1, PHLDB2, PHLDB3, PHOSPHO1, PHTF2, PHYHD1, PIGR, PIGZ, PIPOX, PITX2, PITX3, PIWIL2, PKD1L2, PKDCC, PLA1A, PLA2G3, PLA2G4C, PLAT, PLAUR, PLBD1, PLCE1, PLEKHB1, PLEKHG1, PLEKHG4, PLEKHG4B, PLEKHG6, PLEKHM3, PLIN5, PLPP4, PLPP7, PMAIP1, PMEPA1, PNMA8B, PNPLA3, PNPLA5, POC5, PODNL1, PODXL, POM121L12, PON1, PON2, PON3, POTEA, POU3F1, POU3F3, POU5F1, PPARA, PPARG, PPCDC, PPDPF, PPM1M, PPP1R14A, PPP1R17, PPP1R18, PPP1R3B, PPP2R3A, PRAMEF12, PRAMEF2, PRAMEF4, PRAP1, PRDM1, PRDM8, PREPL, PRKAA2, PRKAG2, PRKCZ, PRKG1, PRMT8, PROCA1, PROM1, PRPH, PRR14, PRR18, PRR23B, PRR29, PRR35, PRR5, PRRC2B, PRSS27, PRSS41, PRSS8, PRX, PRXL2A, PSEN1, PSMA8, PSMB5, PSMD11, PSMD14, PSMD6, PTER, PTGDR2, PTGS1, PTP4A1, PTPMT1, PTPN14, PTPN3, PTPN7, PTPRQ, PTPRR, PTTG1IP, PXDN, PYCARD, PYROXD2, QPRT, QRFPR, QSOX1, RAB11FIP1, RAB11FIP4, RAB13, RAB15, RAB30, RAB32, RAB34, RAB37, RAB3B, RAB6B, RADIL, RALGDS, RALYL, RANBP17, RAP1GAP, RAPGEF1, RAPH1, RARA, RASAL3, RASGRP2, RASSF10, RBFOX2, RBM46, RBPMS, RCBTB2, RCN1, RCOR2, RCVRN, RD3, REEP1, RELT, REST, RETREG1, REX1BD, RFFL, RFPL3, RFPL4A, RFPL4AL1, RFTN2, RFX4, RFX8, RGCC, RGMA, RGR, RGS16, RGS17, RGS3, RGS9BP, RHBG, RHCG, RHOH, RHOJ, RIMS2, RIN2, RIPK1, RIPK3, RIPOR2, RIPOR3, RLBP1, RLN1, RNASEH2B, RNASEH2C, RNF112, RNF135, RNF14, RNF169, RNF181, RNF182, RNF183, RNF19A, RNF207, RNF212B, RNF225, ROBO4, RPH3A, RPH3AL, RPL22, RPL22L1, RPP25, RPS15, RPS26, RRAD, RRP1, RSPH6A, RSPH9, RTBDN, RTN2, RTP1, RTP5, RUFY1, RXFP3, RXRA, S100A2, S100A6, S100B, S1PR1, SACK1F, SALL4, SAR1B, SAXO5, SBF2, SBK2, SCAMP2, SCARA5, SCD5, SCN1B, SCN2A, SCN4B, SCN9A, SCOC, SCT, SDC1, SDE2, SDR39U1, SEC13, SECTM1, SEL1L3, SELP, SEMA3G, SEMA4A, SEMA5A, SEMA7A, SERPINA1, SERPINA5, SERPINB11, SERPINB7, SERPINE2, SERPINI2, SERTM1, SF3B5, SFRP1, SFRP5, SGIP1, SH2D3C, SH2D4A, SH3BP4, SH3BP5, SH3TC2, SHD, SHISA9, SHISAL1, SHISAL2A, SHMT2, SHOC1, SHROOM1, SHROOM3, SIGIRR, SIGLEC10, SIK3, SIPA1, SIRAL2, SLA2, SLC11A2, SLC12A4, SLC12A8, SLC16A1, SLC17A9, SLC1A5, SLC22A16, SLC25A12, SLC25A18, SLC25A25, SLC25A3, SLC26A8, SLC29A3, SLC2A14, SLC30A1, SLC30A10, SLC30A2, SLC35C1, SLC35E4, SLC35F3, SLC36A2, SLC39A10, SLC39A14, SLC39A8, SLC43A2, SLC45A4, SLC49A3, SLC4A11, SLC4A3, SLC5A1, SLC5A7, SLC5A8, SLC60A1, SLC66A3, SLC6A12, SLC6A9, SLCO1B3, SLFN12, SLIT1, SLITRK6, SLN, SMAD6, SMAD7, SMAP2, SMCO1, SMCO4, SMKR1, SMO, SMPD1, SMPDL3A, SMTN, SNAPC2, SNAPC5, SNRPD1, SNX21, SNX29, SNX33, SNX9, SORBS1, SORBS2, SORCS1, SOX15, SOX18, SOX7, SP7, SPAG5, SPATA13, SPATS1, SPEF2, SPEG, SPEM1, SPG7, SPINT2, SPMIP3, SPMIP5, SPMIP6, SPMIP8, SPOCK3, SPRED3, SPSB4, SRGAP1, SRPRB, SST, SSTR4, ST3GAL1, ST3GAL2, ST6GALNAC1, ST6GALNAC2, ST6GALNAC6, ST8SIA3, ST8SIA5, STAC2, STAP2, STAT6, STEAP1B, STK10, STK17B, STK25, STK3, STK31, STK39, STRA6, STX1B, STYK1, SULF1, SULF2, SULT1A1, SULT1C4, SUSD3, SVIL, SVOPL, SYBU, SYCP1, SYNDIG1L, SYNPR, SYT5, SYT9, TAAR5, TAAR6, TACC1, TACSTD2, TAF1B, TAF4, TAF4B, TAGLN, TAL1, TAS2R1, TAS2R7, TBC1D1, TBC1D16, TBC1D19, TBX2, TBX21, TBXA2R, TCF4, TCF7, TCIM, TCIRG1, TCL1B, TCP11, TDRP, TECPR1, TEK, TEKTL1, TENT5B, TEP1, TET2, TET3, TEX101, TF, TFAP2A, TFAP4, TG, TGFBI, TGFBR3L, TGIF1, TGIF2, THAP1, THAP3, THBD, THEMIS2, THY1, TIMD4, TIMM50, TIPE1, TIPE3, TJAP1, TLNRD1, TLR6, TM4SF18, TM6SF2, TM7SF3, TM9SF4, TMEM106A, TMEM114, TMEM120A, TMEM121, TMEM123, TMEM158, TMEM171, TMEM178A, TMEM184B, TMEM185B, TMEM190, TMEM196, TMEM229A, TMEM259, TMEM26, TMEM273, TMEM33, TMEM37, TMEM52, TMEM8B, TMPRSS11F, TMPRSS3, TMT1B, TMUB1, TNFRSF10C, TNFRSF10D, TNFRSF11A, TNFRSF1B, TNFRSF9, TNFSF10, TNFSF13B, TNN, TNS3, TOX, TOX2, TPBG, TPD52L3, TPRA1, TRAIP, TRANK1, TREML1, TREX1, TRIB2, TRIM11, TRIM26, TRIM3, TRIM41, TRIM55, TRIM64C, TRIM7, TRPM3, TRPV1, TRPV2, TRPV3, TRRAP, TSC22D2, TSGA10IP, TSHR, TSKU, TSPAN11, TSPAN4, TSPOAP1, TTC1, TTC22, TTC24, TTC29, TTC34, TTC4, TTC9B, TTF1, TTI2, TTLL10, TTLL6, TTYH3, TUB, TUBB6, TUT4, TXNDC5, TYRO3, TYRP1, UACA, UBD, UBE2E1, UBLCP1, UCP1, UGT3A2, UGT8, UNC93B1, USHBP1, USP29, USP3, USP4, USP44, USP47, UXS1, VANGL2, VCAM1, VCAN, VDAC1, VIP, VMO1, VN1R5, VPS18, VPS37B, VSX2, VWA1, VWC2, VWCE, WDR43, WDSUB1, WFDC5, WNT1, WNT10B, WNT3, WNT4, WNT5B, WNT9A, WWP2, WWTR1, XKR3, XKR5, XPO7, YBX2, YPEL4, ZBTB42, ZBTB44, ZC3H7B, ZC3HAV1, ZCCHC3, ZDHHC13, ZDHHC22, ZFHX3, ZMIZ2, ZNF106, ZNF133, ZNF18, ZNF219, ZNF225, ZNF296, ZNF311, ZNF317, ZNF322, ZNF324, ZNF324B, ZNF337, ZNF33B, ZNF385A, ZNF385D, ZNF391, ZNF397, ZNF441, ZNF471, ZNF48, ZNF492, ZNF502, ZNF532, ZNF614, ZNF621, ZNF648, ZNF649, ZNF662, ZNF681, ZNF69, ZNF692, ZNF697, ZNF7, ZNF709, ZNF710, ZNF766, ZNF777, ZNF783, ZNF821, ZNF83, ZNF99, ZNRF3, ZSWIM8
Column: 12967_2019_2148_MOESM1_ESM.xlsx-Table_S3-Table_S3_Differentially_methylated_genes_in_promoter_region
Caption: DNA was used to for bisulfite conversion with the EpiTect Bisulfite kit (Qiagen, Germany). **1**  Additional file 1: Table S1. Clinical information of 68 patients with NFPA. Table S2. List of differentially methylated probes. Table S3. List of differentially methylated genes in the promoter region. Table S4. List of differentially expressed genes. Table S5. Pearson analyses results of 69 significant genes. Table S6. GO and KEGG analyses of 115 genes. Table S7. GO and KEGG analyses of 58 genes. Table S8. Pyrosequencing primers of 19 genes. Table S9. RT-PCR primers of 20 genes (including thr control). Table S10. Distribution of differential methylated probes

Genes (647): A4GALT, ABCA8, ABCC4, ABCG2, ACHE, ACTN1, ACTR3C, ADAMTS16, ADAMTS17, ADAMTSL3, ADAMTSL5, ADCYAP1R1, ADGRB1, ADM, ADRA1A, ADRB1, ADSS1, AFF2, AFG1L, AFP, AHRR, AKAP5, AKR1B10, AKR1E2, ALKAL1, ANGPTL4, ANGPTL7, ANKDD1A, ANKRD30A, APBA2, ARHGAP18, ARHGAP20, ARHGAP23, ARHGAP42, ARHGEF10, ARHGEF17, ARHGEF35, ARL4C, ASAP2, ASPA, ATP11A, ATP2B3, ATP4A, ATP8B1, ATR, ATXN3L, B3GNT6, BAALC, BASP1, BATF2, BEND4, BSX, C10orf71, C1QTNF4, C1RL, C1orf226, C1orf54, C22orf42, C2CD2, C3orf52, C5AR1, CA1, CA12, CA14, CA4, CACNG4, CACNG6, CACNG8, CALB2, CAMK2A, CAMKV, CAMTA1, CAPN14, CAPN9, CAPSL, CASK, CATSPERG, CBR3, CCDC160, CCDC183, CCDC68, CCDC80, CCDC81, CCL17, CCL26, CCNG2, CCSER1, CD1E, CD207, CDCA7L, CDH4, CDR2L, CEMIP2, CEND1, CER1, CETN1, CFAP47, CFAP97D1, CFC1, CHADL, CHD5, CHST3, CHST8, CHST9, CIBAR2, CIMIP2C, CLCNKA, CLCNKB, CLDN25, CLDN9, CLEC2L, CLEC5A, CLEC7A, CLIC3, CLVS2, CMPK2, CNGB3, CNKSR2, COL22A1, COL6A1, COL9A3, CRAT, CRCT1, CRHR1, CRISPLD1, CSGALNACT1, CSH2, CSHL1, CSMD3, CT45A10, CT45A7, CTAG2, CTAGE1, CTHRC1, CTSC, CYP39A1, DAPK1, DBI, DCAF12L1, DCDC2C, DCN, DEFA6, DEFB105A, DEFB108B, DEPTOR, DGAT2, DGKB, DGKG, DGKH, DIAPH1, DLK1, DLL3, DMD, DMKN, DMRTA1, DMRTA2, DNAH11, DNAH17, DNPH1, DOCK1, DOK7, DPP6, DRAXIN, DUSP4, EBF4, ECE1, ECEL1, EEF2K, EFCC1, EFEMP2, EFNA1, EGF, EIF1AY, EIF2A, EIF4G3, ELAVL3, EMB, EMILIN3, EPHA3, EPHX3, EPOR, ERFE, ESCO2, ESPL1, ESYT3, ETV5, EXPH5, F9, FAM13C, FAM163A, FAM167B, FAM178B, FAM181A, FCER1A, FECH, FFAR2, FGD6, FGF13, FGF14, FGF17, FLRT1, FLVCR2, FMO1, FMOD, FNBP1L, FOXA1, FOXD4L5, FOXN4, FPR1, FREM1, FSCN1, FSHB, FSTL5, FTHL17, FUT1, FZD7, G0S2, GABRR3, GADL1, GAL, GALNT14, GALNT15, GALNT9, GALR1, GAS6, GBGT1, GCGR, GCNT2, GCNT7, GDF11, GEM, GFRA3, GGT5, GLDC, GLI2, GNAL, GNRHR, GPC3, GPR152, GPR179, GPRIN2, GRIK3, GRIN2B, GSTT2B, H2AC12, H2AC18, H2AC8, H2BC21, H2BC26, H4C2, HABP2, HACD1, HAP1, HBM, HLA-DQB2, HOXA3, HOXD10, HOXD9, HPCAL1, HS3ST4, HSD11B1, HTR3B, HTRA3, HYAL4, HYDIN, ID2, IFIT1B, IGDCC4, IGF1R, IGF2BP2, IHH, IL11, IL17RB, INKA2, INSYN2A, INSYN2B, ISL2, ISLR, ISM1, ITGB8, ITPRIPL2, JUN, JUP, KANK4, KBTBD11, KCNA3, KCNB2, KCND1, KCNE2, KCNG3, KCNH5, KCNH7, KCNH8, KCNK17, KCNMA1, KCNT1, KCTD4, KDM5D, KDR, KIF26A, KIFC3, KIRREL2, KLHL1, KLHL29, KLHL30, KLHL41, KLK10, KLK11, KMT5C, KRT79, KRT82, KRTAP1-5, KRTAP13-4, KRTAP15-1, KRTAP4-11, KRTAP4-4, L3MBTL3, LAMA1, LAMB3, LAMC3, LCAT, LEFTY2, LGR6, LHB, LHX2, LHX3, LIMA1, LINC02210-CRHR1, LIPF, LIPJ, LOXL4, LRFN2, LRP2, LRRC10B, LRRC71, LRRC8E, LRTM1, LTBR, LY6D, LY6E, LYPD3, MAGEL2, MAK, MBNL3, MCC, MCOLN2, MESP1, METRNL, MFAP4, MFSD6L, MGAT5B, MKX, MMEL1, MMP15, MOS, MOXD1, MRGPRD, MSN, MT1E, MT2A, MTCP1, MTHFD1L, MUC3A, MUCL3, MYBPHL, MYH7, MYO10, MYO15A, MYO1H, MYO7A, MYZAP, NAA38, NAGS, NDRG1, NEFM, NEURL3, NFATC1, NFE2, NGB, NGEF, NGFR, NIM1K, NIN, NLGN3, NLGN4X, NLGN4Y, NMRK2, NMUR2, NPR1, NPTX2, NR1H4, NR5A1, NT5DC3, NTF4, NTRK2, NTSR2, NUTM1, OAF, OGG1, ONECUT2, ONECUT3, OPLAH, OR11H6, OR13J1, OR1J4, OR1L3, OR1N2, OR2A1, OR4A5, OR4B1, OR4F16, OR4F21, OR52B4, OR52L1, OR5D16, OR6A2, OR6M1, OR6Q1, P2RY10, PABPC1L2A, PABPC1L2B, PARVB, PCARE, PCDH10, PCDHB10, PCDHB11, PCDHB12, PCDHB7, PCDHB9, PCK1, PDE11A, PDE6C, PDE9A, PDLIM4, PDZD2, PEG3, PENK, PER2, PFAS, PGAM2, PHACTR1, PHEX, PHGDH, PHKG2, PHYHD1, PHYHIP, PI16, PIF1, PKDCC, PKDREJ, PLA2G5, PLCD4, PLEKHD1, PLEKHH1, PLG, PLIN3, PLIN5, PLK4, PLXNA4, PMP22, PNMA3, PNMA6A, PNPLA3, POLR2B, PPP1R36, PRAG1, PRAMEF17, PRB3, PRDM6, PRELP, PREX2, PRKCD, PRL, PRODH2, PROKR1, PROM1, PRR15L, PRR16, PRR5, PRSS56, PSMB8, PSTPIP2, PTCRA, PTH, PTP4A3, PTPN5, PVALB, PXDN, QPRT, RAB13, RAB19, RAB27A, RAB29, RAB38, RABIF, RADIL, RAMP3, RANBP3L, RASSF6, RAX, RBM38, RBP4, RCOR2, RETNLB, REXO2, RHBDL2, RHEX, RNASE4, RNF175, RPS4Y2, RPS6KA2, RSAD2, RSKR, RSPH6A, RTN4RL2, RUBCNL, RYR2, S100A8, S100B, SAA2, SAMHD1, SBSN, SCGB3A1, SDR42E1, SERPING1, SH3GL3, SH3PXD2A, SH3RF3, SHANK2, SHISAL1, SHOC1, SIX3, SLC12A4, SLC12A7, SLC13A5, SLC16A1, SLC17A9, SLC18A2, SLC22A11, SLC22A3, SLC24A4, SLC25A53, SLC27A2, SLC2A10, SLC2A12, SLC36A2, SLC38A7, SLC51B, SLC7A11, SLC7A3, SLC7A5, SLCO2A1, SMCO3, SMIM18, SMIM9, SMO, SOHLH1, SP5, SPAG5, SPDYA, SPDYC, SPIDR, SPIRE2, SPRED1, SPRED2, SRD5A2, SREBF1, SRRM4, SRY, SSC5D, SSTR3, STAC2, STAT6, STEAP1B, STX1A, SYDE2, SYN2, SYT7, TAFA5, TAL2, TCEAL7, TCF21, TCFL5, TDRD1, TDRD6, TENT5B, TESC, TFEB, TFPI2, TGFBR3L, TGM5, THBS2, THBS4, THSD4, TMEM123, TMEM190, TMEM233, TMEM244, TMEM31, TMEM40, TMEM47, TMPRSS11F, TNFRSF12A, TNFRSF1A, TNFSF10, TNS3, TPH1, TRAF5, TRIL, TRIM36, TRIM9, TRIP6, TRPM2, TSBP1, TSHZ3, TSPAN2, TSPO, TSPO2, TTC22, TTC9, TUBB4A, TYRO3, UBA7, UCMA, URAD, UTS2B, VHLL, VRTN, VSIG1, VSX1, WFDC1, WFDC10B, WNT4, XKR6, ZAN, ZDHHC23, ZG16B, ZNF239, ZNF275, ZNF385B, ZNF469, ZNF697, ZNF703, ZNF705G, ZNF883, ZP1, ZYG11A
Column: 12967_2019_2148_MOESM1_ESM.xlsx-Table_S4-Table_S4_Differentially_expressed_genes

Genes (69): ABCG2, ANKDD1A, ARL4C, ASAP2, BATF2, BEND4, C22orf42, CAMKV, CCDC68, CD1E, CDH4, CHD5, CHST8, CLIC3, CRCT1, CSMD3, DOK7, EBF4, ECE1, FMOD, FSCN1, GALNT14, GBGT1, H2BC26, H4C2, ISL2, KCNA3, KCNB2, KIFC3, KIRREL2, LEFTY2, LHX3, LRRC10B, LTBR, MAGEL2, MFAP4, MYBPHL, MYO7A, NGFR, OAF, OPLAH, PARVB, PCK1, PDE9A, PDLIM4, PHYHD1, PKDCC, PLIN5, PNPLA3, PRR5, QPRT, RAB13, S100B, SHISAL1, SHOC1, SLC12A4, SLC16A1, SLC17A9, SMO, SPAG5, STAC2, STAT6, TGFBR3L, TMEM123, TMEM190, TNFSF10, TNS3, TTC22, WNT4
Column: 12967_2019_2148_MOESM1_ESM.xlsx-Table_S5-Table_S5_Pearson_analyses_results_of_69_significant_genes

Genes (19): ANKDD1A, BATF2, C22orf42, CAMKV, CHD5, GALNT14, GBGT1, KIFC3, LHX3, LTBR, MYBPHL, PDE9A, PDLIM4, PHYHD1, PRR5, RAB13, SLC12A4, STAT6, WNT4
Column: 12967_2019_2148_MOESM1_ESM.xlsx-Table_S8-Unnamed_1

Genes (19): ANKDD1A, BATF2, C22orf42, CAMKV, CHD5, GALNT14, GBGT1, KIFC3, LHX3, LTBR, MYBPHL, PDE9A, PDLIM4, PHYHD1, PRR5L, RAB13, SLC12A4, STAT6, WNT4
Column: 12967_2019_2148_MOESM1_ESM.xlsx-Table_S9-Unnamed_1

Paper: PMC6892283
